Paper: PMC7782707 (part 1 of 9)
Source: Rummagene, which extracts columns of genes from supplementary tables. Genes are given as human symbols even where the study used another organism, and not in the table's order.

Column: 41467_2020_20358_MOESM7_ESM.xlsx-upregulated-gene_ID
Caption: and 1355 downregulated genes were detected in POP samples (Fig. 2a and Supplementary Data **4**)  Supplementary Data 4
Genes (596): ZSCAN4, SLC9A2, ADGRD2, GJA3, RASGRP1, CPSF4L, FLG2, STOX2, ZNF625, DPP6, PPP1R3E, PPM1L, TENM4, P2RY4, MYH2, TRIM54, B4GALNT3, LMO7, BEST3, HOXB5, TXN, FAM167A, LGALSL, ABCC1, CTSV, LAMP5, TGM7, MBD2, NIPAL4, SETD6, RPTN, LPAR6, MPP7, TDRD5, MMP27, ANO8, SCN4B, MEGF9, NOS2, PCP2, RNF227, LIMK2, GM2A, ZSCAN1, NHLH2, PRKX, ZSCAN31, PPP1R3D, PDZD2, IRX6, ZNHIT2, KRT79, ZDHHC13, UNC5B, CHRM4, SPSB2, KRTAP3-1, NIPAL3, ERBB3, ZNF98, SPTSSB, ARHGEF19, RDH13, PAGE5, HMGCR, SH3GL3, DBH, VANGL2, TOM1L1, KRT6C, PITX2, ZNF737, SYNPO2L, EN1, LRRC8D, GOLGA7B, HTATIP2, NOTUM, ST7L, ALOXE3, PAX9, ZNF786, GINS3, DSG1, HRH3, C15orf62, GPT2, FOXF2, VSIG8, LYPD6B, SC5D, MAF, KLK14, RASEF, GCOM1, MYLK2, CLPX, PLAAT1, ZNF772, RNF141, ATP13A4, HOXB1, PGAP4, SNX24, IMPA2, MRS2, KRT17, TGM3, TPD52, WDCP, C5orf63, P2RY14, NR1H4, ZBED4, RFPL1, C6orf118, TBX4, SPINK9, TFAP2E, ZNF431, TNFRSF19, SIPA1L2, WNT3, TNFRSF25, ZBTB3, SLC38A1, TDRD12, TSSK3, MYCL, ZNF682, MED18, ZNF675, ZBTB33, CHP2, PHAF1, GSTA4, SPRR2E, SEMA3F, SMOC1, ABCG4, COL2A1, EGFR, SCGB1D2, DLX4, CILP, CDX1, SPRR4, SOWAHC, STON2, AACS, GLP1R, PDIA2, CYP4F12, GPR15, IGFBP5, UCN2, ENTPD3, PTPRF, B3GAT2, C2CD4D, DLX6, PLA2G3, PCSK6, SLC25A48, VAV3, MAGI1, UBE2G1, ZNF726, KLK4, PEX11B, MFSD6, MAPT, PRRG4, ODF4, ZBTB6, F2RL2, PLXNB1, FAM217B, ACSM2B, CHAC1, ZNF138, CARMIL3, CMTM4, MAPK6, PCDHA2, ZNF729, SPINK7, ISLR2, NOL3, TTBK1, ABHD17B, SERPINA11, NEBL, SERPINI2, TMEM154, CCDC120, EDDM13, CCND1, TCEANC2, B3GNT4, DHCR7, KIFC2, KRT76, LTB4R, IPPK, PHF24, SPRR2G, ZBTB24, SLC61A1, GSTA3, ACSL6, SLC34A1, MYO6, EPO, CYP4F11, PSD4, HOXA9, PLXDC1, TRAK1, SLC6A9, SERTAD4, ARHGEF28, PLPPR4, CCL28, RPP25, HRNR, IFNLR1, PAQR7, GGH, SLC7A1, BCL11B, ABCB5, HTR3B, SERPINB7, SEPTIN3, ST8SIA2, CACNA1E, TYSND1, GTF3C4, OLFM2, TINCR, ZNG1A, TWNK, LCE3E, BLOC1S3, ACVR1B, ANO1, GUCY2D, FER1L6, PARD6G, CXCL14, USH1G, ENTREP1, CD1A, CLIP4, EMP2, SLC1A4, ZNF770, PPP2R2C, HMCN2, SRMS, IL36R, HAP1, CELSR3, RNASE13, ELOVL4, OSBPL6, GPR12, HEPHL1, HOMER2, DEGS1, CD8B2, HUNK, ALLC, CYP4F2, CDS1, IDE, ZNF398, SULT1A3, MRGPRE, UBL4A, EPB41L4B, EPHB6, PNLIPRP3, PNPLA1, NPR3, FOXRED2, GPR157, SLC22A2, SH3RF2, ELFN2, ELAVL4, IL36RN, SCYL3, NBPF3, ZKSCAN4, NDFIP2, JPH1, ARL4C, OR2C1, SAMD12, RGS20, KRTDAP, CELSR2, COBL, HRAS, MAP1LC3B2, SLC22A23, SLC17A8, PLPPR1, NTS, SLC7A5, SOST, SHISA9, PPP1R14D, ZHX1, KLK5, ATP12A, SPRR2B, ZNF555, POF1B, PSAT1, ARHGAP32, ZNF683, ZSCAN12, TLX2, CA12, PXMP4, PAQR6, FHIP1A, EXPH5, MARCHF9, MAS1L, DYRK2, KRT9, POLR3G, GPR15LG, AJUBA, PAIP2B, LMTK2, STH, CCL26, CYP2R1, BAG1, KRT1, IGSF3, CAMK1D, TMEM125, CYB561D1, CCDC85C, LRP11, TLR9, ADRB3, PTPN20, CNTNAP2, NKX2-8, PRDM6, KRT78, ARHGEF4, RPRML, LCE3A, FRMPD2, ALOX12B, ZNF551, TCHP, SMPDL3A, GRIK1, ST6GAL2, LYSMD4, LIPM, VSIG10L, FHDC1, DLX3, SKIDA1, CLDN17, LNX2, TRIM71, BPGM, FAM117B, C6orf15, MAP6D1, VTCN1, ZBED2, SLC47A2, SLC30A8, SLITRK4, ERICH6, TMEM54, CYP27C1, PNPLA3, DIPK1C, NOTCH3, AQP10, RNF39, ESM1, LUZP2, VSNL1, ZNF627, SBK1, VPS36, ZNF774, GRIP1, PALB2, ALDH3A2, RAB11FIP4, MAT1A, TMEM117, MCIDAS, HES5, C12orf56, RTL10, GNAT1, NCK2, NHSL1, SLN, LIPJ, ATP1B4, LCE3D, PITPNM3, FMO3, TAP2, LRATD1, DHX32, TEKT4, DNAI2, APCDD1L, SFT2D3, DDI2, FAM25G, SLC27A4, SLC38A3, ARAP2, GTF2IRD1, FBXO2, RNF152, GSDMA, LGI1, COX18, IL22RA1, LAMP2, ZBTB7B, COL9A1, SLC44A1, IL17RE, MISFA, ELOVL6, CTNNBIP1, IGFL4, PLPP6, TMEM177, NUDT19, VWC2, UCK2, ZIC2, FADD, POU2F3, PFKFB2, IGFL2, SRRM3, PRSS3, FRMD1, ERVMER34-1, UNC93A, AKR1B10, LAMB4, FBXW7, EFNA3, CEP76, ZNF624, DSC3, LGR4, TACC2, CADM4, GRAMD1C, TMPRSS13, IL9R, CUZD1, BICD2, TRPV6, RNASE7, AADACL2, DTD2, SDR42E1, CLEC2L, PRR18, ZNF879, KRTAP5-8, FAABTP, CDSN, KREMEN1, FANCF, CHST2, PTGR2, TNFRSF21, PANK1, CNDP1, FRMD7, DLX5, HECW2, RCC2, KRT14, KLC3, PTPN3, NIPAL2, KCTD8, TBX6, MR1, MN1, SPPL3, DENND2D, KCTD1, TRIM13, GFRA2, CCNO, LGR6, SYT17, MLXIPL, TFAP2A, AQP5, CAMSAP1, AGR3, DNER, ZNF443, TMEM74B, DNAJC5G, CENPP, FETUB, DSC1, VIPR1, ASCL5, HOXA3, CCER2, PLEKHG5, FAHD1, TSPEAR, FAM9C, TMEM145, WFDC5, CRTAC1, TMC3, ZNF821, RLIG1, DCAF4, SIX1, ATG9B, OVCH2, CHMP4C, SPINK6, GNRHR, CDHR1, POU3F1, MOCS3, DENND10, OXGR1, OGN, ZNF543, CYB561, TREX2, CRLF1, RYR1, SLC7A11, KRTAP5-9, HOPX, NDRG4, NR6A1, PTGS1, SHLD3, ZNF133, GAN, OTX1, PYY, BPIFC, TMEM200C, KNOP1, CLVS1, ZNF273, DYNAP, TOP6BL, KRT81, LORICRIN, TRIM35, LYPD5, NUDT5, SLC18A1, KRT74, WNK1, CFAP65, WNT10B, PLD1, ZNF776, SLC31A1, KRT10, DEUP1, TMEM17, TET3, FBXO45

Column: 41467_2020_20358_MOESM7_ESM.xlsx-upregulated-symbol
Caption: and 1355 downregulated genes were detected in POP samples (Fig. 2a and Supplementary Data **4**)  Supplementary Data 4
Genes (608): SOST, F2RL2, GABRQ, CCL28, SHLD3, ALDH3A2, ST6GAL2, TNFRSF25, KRT74, CD8B2, EXPH5, ZNF273, UBE2G1, EFNA3, PNPLA1, ZNF786, HOXA3, TMC3, TBX6, C6orf15, PGAP4, SLC22A23, SERTAD4, CA12, RPTN, PPP1R3D, CYP27C1, WNT10B, SLC31A1, EPO, ZNF555, NKX2-8, ATP12A, TLR9, KLC3, LNX2, PTGS1, CRLF1, ALOXE3, GAN, NDRG4, CCNO, ZNF8, IPPK, GNRHR, BCL11B, MARCHF9, LMO7, SFT2D3, KRT79, TENM4, HOXB5, ZNF821, KRT78, MAS1L, DIPK1C, TMEM117, PXMP4, CAMK1D, ST7L, IL17RE, DHCR7, MBD2, ELOVL4, FAM117B, GSTA3, ZNF658, ZNF682, CLVS1, NBPF3, PTPN3, SULT1A3, ODF4, HOMER2, SPRR2B, AJUBA, CDSN, GRIK1, GTF3C4, PLEKHG5, MYLK2, SBK1, NIPAL2, KRT10, HES5, KIFC2, ZKSCAN4, SERPINI2, ZSCAN4, C5orf63, LYPD6B, ZHX1, TEKT4, MAF, SPINK6, TINCR, LIPJ, ZBED2, WNK1, P2RY14, FRMD7, CHAC1, MCIDAS, STON2, TMEM17, EGFR, TOM1L1, DLX4, TLX2, PAX9, RPP25, IL36RN, UNC5B, FAABTP, PLA2G3, SLC18A1, LRATD1, ZNF98, PDIA2, ZNG1A, SLC44A1, TRAK1, CCL26, DSG1, CHRM4, ZNF683, POLR3G, PARD6G, DHX32, IL36R, NOTCH3, POU3F1, IRX6, PLXNB1, SIPA1L2, SPINK7, MEGF9, STH, GPT2, FAM25C, HSFX2, KRTDAP, SLC22A2, WDCP, KRTAP5-8, FBXO2, PHAF1, NCK2, DTD2, OR2C1, GSDMA, NIPAL3, RNF39, MAT1A, PNPLA3, KLK4, TPD52, SLITRK4, VSIG10L, SPINK9, SLC61A1, COX18, CNTNAP2, FADD, ENTPD3, ZBTB33, ELFN2, MAPK6, PTPRF, ARHGEF19, CELSR3, SRRM3, SNX24, TACC2, TNFRSF21, DEUP1, SERPINB7, KRT17, LGI1, IL22RA1, CEP76, MOCS3, B3GNT4, GLP1R, NTS, FAM217B, CAMSAP1, ACSL6, CTSV, FER1L6, HTATIP2, ADGRD2, MLXIPL, VSNL1, CMTM4, CACNA1E, GJA3, CARMIL3, EMP2, IFNLR1, PRR18, TDRD5, DNAI2, VTCN1, LUZP2, ZNF770, VAV3, FAM25G, PCSK6, NOS2, RNASE7, CHP2, RNASE13, TSSK3, ERVMER34-1, GPR12, SKIDA1, HRAS, BPGM, DPP6, TMEM74B, P2RY4, C15orf62, GOLGA7B, SH3RF2, PLAAT1, KRTAP3-1, LAMP5, CDHR1, SH3GL3, SHISA9, VWC2, PNLIPRP3, CDS1, FHDC1, HMGCR, SYNPO2L, FOXF2, COL2A1, ZNF624, FBXW7, SLC30A8, MAGI1, PTPN20, TRIM13, ZBED4, FRMD1, UNC93A, AADACL2, LGALSL, FETUB, SMPDL3A, LCE3D, ANO8, TRIM54, POU2F3, DBH, SPRR2G, GTF2IRD1, CYB561, SPSB2, GSTA4, KLK14, RNF141, JPH1, TXN, APCDD1L, OSBPL6, HECW2, RFPL1, CCND1, CELSR2, ERICH6, FOXRED2, SLC25A48, ZNF776, DSC1, MR1, VPS36, OVCH2, PAGE5, LGR6, NUDT19, FMO3, USH1G, SPTSSB, PLD1, KNOP1, MN1, ZDHHC13, MAPT, ACVR1B, TDRD12, GPR157, FAM167A, MRS2, ZSCAN1, C2CD4D, EPHB6, MSMB, VSIG8, FLG2, MED18, KRT1, ELOVL6, HOPX, ARL4C, STOX2, CYP4F2, PSAT1, SLN, KRT6C, ENTREP1, ABCC1, PSD4, IGFL2, NIPAL4, TFAP2A, BORCS8-MEF2B, C6orf118, ACACA, WNT3, CXCL14, TCEANC2, ZBTB7B, RLIG1, SLC38A1, SDR42E1, LCE3E, TRIM35, SLC7A5, ZNF675, DSC3, CILP, TET3, FBXO45, CYB561D1, KCTD8, PAQR7, MISFA, SRMS, LAMB4, ZNF398, CRTAC1, ZNF551, DLX6, CYP2R1, H2AC16, AQP10, DENND10, GUCY2D, SEPTIN3, SC5D, SPRR4, DCAF4, JAG1, KCTD1, SPRR2E, ALLC, SLC7A11, KRT9, PLXDC1, CLEC2L, TMEM200C, ABCG4, AACS, TSPEAR, SEMA3F, PITPNM3, DLX3, CHMP4C, ABCB5, GRAMD1C, LGR4, KRT14, PCDHA2, MMP27, TTBK1, ANO1, FRMPD2, SERPINA11, ATP1B4, MAP6D1, RCC2, EN1, CDX1, DLX5, MYCL, TRPV6, PTGR2, TREX2, FAHD1, IGFL4, NHLH2, LIMK2, ST8SIA2, PALB2, PPP1R14D, OLFM2, SOWAHC, SLC34A1, ZNF726, HOXB1, OXGR1, TAP2, TCHP, SCN4B, CENPP, LCE3A, HRNR, PPM1L, TMEM54, PPP2R2C, AGR3, MICAL2, ATG9B, SLC27A4, GRIP1, CNDP1, KRT81, BAG1, SETD6, UCN2, NPBWR1, BEST3, ARHGAP32, ELAVL4, SPPL3, PEX11B, WFDC5, TNFRSF19, PLPPR4, PGBD3, TMEM145, ZBTB6, KRTAP5-9, MRGPRE, CUZD1, CFAP65, ASCL5, ZNF607, RASGRP1, GM2A, ACSM2B, TGM3, CD1A, SLC6A9, ZNF543, PANK1, DNER, TBX4, CLIP4, TRIM71, CTNNBIP1, OGN, ARAP2, TMEM125, ZNF772, BLOC1S3, LRRC8D, PFKFB2, LIPM, CCDC85C, ARHGEF4, TMEM185A, RNF152, FANCF, PRDM6, SLC47A2, COBL, LPAR6, FAM9C, ISLR2, ZSCAN31, AGBL1, ALOX12B, ZNHIT2, MFSD6, RAB11FIP4, PRRG4, TMPRSS13, HRH3, PLPP6, RTL10, PDZD2, ZNF431, SMOC1, ZNF443, UBL4A, IMPA2, ZNF133, ESM1, ZNF737, SCGB1D2, NR1H4, ZNF774, BPIFC, LRP11, HAP1, SLC1A4, MYH2, PPP1R3E, VIPR1, DYRK2, SLC9A2, COL9A1, TFAP2E, NUDT5, LYSMD4, CCDC120, PPP1R3F, GPR15, IGSF3, LMTK2, GCOM1, PRKX, PYY, SLC7A1, PCP2, C12orf56, ARHGEF28, CHST2, NPR3, IL9R, CYP4F12, TMEM177, ERBB3, CLPX, ZNF627, DYNAP, TGM7, ZBTB24, SAMD12, RYR1, HEPHL1, DENND2D, ZNF625, DEGS1, KLK5, DNAJC5G, RGS20, LTB4R, B4GALNT3, LAMP2, POF1B, GINS3, SYT17, HTR3B, TMEM154, SCYL3, CPSF4L, PITX2, GFRA2, NHSL1, NR6A1, NDFIP2, ZSCAN12, TYSND1, PIGW, OTX1, CLDN17, SLC17A8, CADM4, RPRML, VANGL2, PAIP2B, SLC38A3, ZNF729, GPR15LG, AKR1B10, LYPD5, ABHD17B, PLPPR1, IGFBP5, IDE, ADRB3, NOL3, KREMEN1, B3GAT2, CYP4F11, HMCN2, RASEF, UCK2, FHIP1A, MPP7, PAQR6, ZNF879, SIX1, BICD2, NEBL, GOLGA6L9, NOTUM, ZBTB3, PRSS3, HUNK, ZNF138, ZIC2, RDH13, TOP6BL, KRT76, HOXA9, MYO6, GGH, EPB41L4B, ATP13A4, DDI2, GNAT1, AQP5

Column: 41467_2020_20358_MOESM7_ESM.xlsx-downregulated-symbol
Caption: and 1355 downregulated genes were detected in POP samples (Fig. 2a and Supplementary Data **4**)  Supplementary Data 4
Genes (664): CERKL, PAX2, TFPI2, ICAM4, BATF3, FOSL2, ITGBL1, HAVCR2, FGR, PHLDA1, ITGA5, DNAAF1, ADGRE1, CXCL3, MGAM, TMEM229A, TREM1, HTR1F, SERTAD1, BIRC3, SCN7A, CAV1, KDM6B, PLD5, PLCXD3, RND1, FCAMR, WFDC1, NNMT, COQ10B, FSTL3, PPP1R10, NCAM2, PGM2L1, HAS2, NEDD9, EVX1, AIM2, CCRL2, ZBTB21, KLHL40, MT1F, AIF1, ITPRID1, LATS2, NLRP4, TRPC3, CACNG2, ARMC12, SOCS2, SLC22A4, GLIS3, FADS3, SP7, RASGRP4, FPR1, FES, APOLD1, CLC, RADX, LGALS12, UTF1, IL4, ING1, FKBP11, RPH3A, CCNL1, CNN3, EVA1B, NFKBID, TNFRSF10B, TMEM244, C11orf91, ATP2B2, IL1R1, TSC22D2, TMEM239, SERTAD3, ASZ1, TREML2, GADD45B, PLXNB3, THEMIS2, THBS1, CXCL5, MYO16, ADAMTSL1, DNAH10, SLC38A8, XIRP1, SEMA3A, TNFRSF10D, OR2L13, SELENOM, NOSTRIN, JUN, POPDC3, VWF, IKZF4, ENO1, FAM167B, LRAT, BAG3, DCAF12L1, VSIG4, IL13, TSPAN7, CCN2, RBP5, CLSTN3, CAVIN3, POU5F1, CRYBB1, STMND1, SDS, SAT1, SERPINA3, TUNAR, TLL1, NFKBIE, ITGB1BP2, IL13RA2, SPOCK1, S100Z, ALDH1A3, TSPAN8, ASRGL1, SRF, MT2A, NBPF6, EHD4, NFKBIZ, SAMHD1, CLU, FGFBP2, LEF1, NKX6-1, FCGR3B, CD68, ANK2, NPDC1, KLF9, CCDC85A, FCN1, MYADM, PCDH19, RIPK2, HELZ2, ZDHHC2, MT1E, CASKIN2, DCSTAMP, IRS4, CHSY1, C11orf96, ARHGAP18, PLAUR, PHACTR1, TNFAIP3, PCP4, CCL3, CSPG4, PMP2, TSPYL2, PDGFRA, TAFA1, NALF1, PFKFB3, SEMA6B, FBN3, NLRC4, PIK3R3, CFI, DKK1, EMP3, OR52N1, CFAP161, H4C3, SMS, CCN1, KLF10, CALM3, CPS1, TYROBP, NCKAP1L, PTPRR, MT-ATP6, FAM124A, FOS, THSD7A, KLHL3, NPAS4, CHD1, RASD1, NABP1, NFIL3, ITGAX, CDKN1A, CXCL6, GPRC5A, CLEC1A, CSF3, ACKR1, ANPEP, UGCG, RPE65, CCDC184, CRB1, MAK, ICAM1, MT-ND3, ARHGDIB, TCIM, KLF2, C1orf162, PXDC1, MS4A6E, PLEK, ANKRD28, DRP2, CCIN, PDK4, IL33R, SBNO2, NCOA7, KLF6, GCKR, PLA2G7, TRIB1, MUC1, CFAP210, DIO3, TACR1, EXTL1, HAS1, CSDC2, CH25H, CLEC4E, SELP, ABCG2, SLC20A1, JUND, GRIK2, TNFSF13B, TMEM252, KIF19, GPC6, TRPM8, RGS2, HSPA12A, LY86, PDE6G, ADAMTS1, PPP1R18, DMPK, C22orf15, CALCA, GBP1, PTGS2, APOC1, CXCL2, RAB20, MAFK, PTGES3L-AARSD1, TFAP2B, SERINC4, DNAJC27, ID4, OSBPL10, FOXD4L3, THBD, ECSCR, EPHX4, MSC, SYNE3, IRAK3, YBX3, SEC14L1, CCDC71L, MAB21L2, TMT1B, FILIP1L, NR4A2, POU4F2, UBD, RGCC, TMEM88, FAM107A, CFAP95, RXFP1, ADM5, BCL2A1, CXCL13, AMIGO2, CCDC107, DAB1, OSM, ANKRD37, SELE, CEMIP2, ZNF222, GEM, SPP1, IL17B, HGF, PCDHGC5, NDST3, GHR, HK3, OR52N5, RASGEF1C, SLCO1B3, ARL5B, PNRC1, SLC19A3, MLF1, MMP19, PDE10A, CCDC68, DCUN1D3, ORM1, NR4A1, UCHL1, OSMR, VASP, NAMPT, IL24, FCER1G, MYT1L, SPRY1, RAB13, FAM47E-STBD1, ADGRL4, TMEM256, FNDC4, EGR4, JUNB, SERPINA9, KIAA0040, FBN2, NLRP3, CCDC60, INSIG1, MYL6, RCAN1, ZNF410, CSF1, WNT2, SIGLEC7, C2CD4B, LMCD1, S100A6, PPP1R15B, ADAMTS9, DNAJB5, CKM, LMNA, CDC42EP5, RTL1, LST1, MGAT5B, MT-ATP8, NFKB2, PHOSPHO1, RHOU, PTH1R, KRT24, G0S2, DUSP5, HAPLN3, GSE1, VCAM1, SLC41A1, STARD3NL, RHOB, KRTAP5-1, PLSCR1, BEX1, IGFBP7, TBC1D30, ADAMTS20, PKIG, OTC, DUSP1, ANO4, LILRA2, LRG1, CAMK1G, PRMT9, TNIP3, MNDA, MYC, FOSB, FCER2, NES, COL21A1, MAP3K8, TWIST2, CSF2, IGFBP3, LRRC10B, TEX15, PRAMEF7, ADAMTS4, CEBPD, KCNE1, LMTK1, OR1L1, CRP, KMO, CD200, LYZ, PDLIM3, GNG4, IRF1, CCDC181, CCL2, CRACD, CD69, CXCL1, MPP4, PPFIA2, AICDA, MCL1, SERPINE1, SLC2A3, RGS18, TAMALIN, GRAMD1A, SNAI1, CPN1, MAPK11, NGF, STPG3, GHSR, NHERF4, NID2, LGALS1, ZNF878, CCDC180, RGPD6, SELL, SRGN, NRXN1, MT-ND4L, RELL1, RAB3C, PITX3, MYRIP, PRR16, EGF, SLX1B, IL6, TRDN, TRAPPC5, SBK3, NEU4, TNFRSF10C, MT1M, ST3GAL1, FAM53C, LAG3, CCL8, RUMY1, SLC16A3, ARID5B, RGS16, BTBD19, PLAT, S100A4, STRA6, SKIL, CCNH, CD93, TMC1, CXCL11, MMP25, GFPT2, CLCF1, ZNF331, CR1L, OLR1, ACKR3, EFR3B, AREG, SOCS3, ALKAL2, NR5A2, IL10, TPBG, CCDC9, PNP, CSF3R, ALDH1L1, LSMEM1, SPEM2, TAGLN, TREM2, PWWP3B, SELENOW, ANXA5, ZMAT4, LIF, PDE1B, GPX1, ARHGEF38, ABL2, COL22A1, DCLK2, VMP1, C19orf38, KHDRBS2, ARID5A, DYNLT5, FGF5, EDNRB, GRID2, SST, SOD2, NRG1, EFHD2, GPR176, DUSP8, DLC1, DYRK3, SNCG, ERRFI1, ERF, WEE1, EGR1, SLC25A25, FSCN3, RBKS, C5AR1, PF4V1, CEBPB, UAP1, BTG2, SPAG4, ZFP36, CISH, OR13C9, CAPN9, JMJD1C, HSD3B7, CHIT1, STAC3, SPRED3, SAMSN1, CDH19, TNFRSF12A, CD63, MS4A3, PLEKHO2, RELB, SLIT2, PCDH9, SIK1, UPB1, FCAR, RASL11A, CSRNP1, DMP1, VIM, NFATC2, MAT2A, ETV1, LTF, ACHE, CCL23, SLC19A2, IFRD1, CIMIP5, GNA14, ANTXRL, SHC1, ETS2, ID3, DNAJC5B, IL1B, ABCB1, ITPKC, COTL1, SGSM1, PAX3, CD86, BMP15, LILRA6, ADGRB1, VN1R4, PLA1A, MMP9, S1PR3, RUNDC3B, GAPT, C4BPA, ANKRD36, ATP4A, CD72, TFPI, MAFF, TMEM255B, IL4R, FOXF1, ESRRG, UBE2S, BCL6, PLK3, FOXC1, BHLHE22, LXN, EGR2, SOX17, SNX10, NECTIN2, ARPC1B, NPFFR2, NR4A3, RNF122, SCARF1, GAP43, TM4SF18, IL17REL, BEND6, C2CD4A, KLHL15, BCL3, CCDC157, MLKL, TNFRSF9, DLEU7, KCND2, SCHIP1, SLC11A1, IL21, CR2, IGFBP6, EVA1C, SLC26A8, SPATA2L, FSD1, CREM, LDLR, TMEM70, EGR3, MT1A, NFKBIA, SLCO4C1, TASL, CASQ1, CD300E, PPP1R15A, SHANK3, TEX11, IL3RA, PER1, RGS17, ZFAND5, OXCT2, CRISPLD2, IQCJ-SCHIP1, OLFM1, TM4SF1, ASB14

Column: 41467_2020_20358_MOESM9_ESM.xlsx-EP-upregulated-gene
Caption: of DEGs were detected in each cell type (Supplementary Fig. 3a and Supplementary Data **6**)  Supplementary Data 6
Genes (1262): NEFM, RBCK1, MCEE, HDHD5, IFI27, PRAC1, FAM3D, YIPF3, JAGN1, ISL1, NDUFS4, CEP68, MLF2, MVB12A, CLMB, CERS2, SCNN1G, S100A11, PHF1, LAMB2, GSTM3, NOB1, GAMT, KLF10, MRPS25, RNF11, TCEAL1, BSDC1, MMP9, IL18, GALE, RCBTB2, THAP4, SFRP4, IGSF3, EFNA3, SYNPO2, DHRS12, FGFR2, LTBP3, TAGLN2, HSPA2, SERPINF1, NSG1, DNM1, C1QTNF3, PCBD1, DYNLT1, NR1D1, DUSP23, ARHGEF16, NBL1, MEIS2, UXS1, TMEM40, GPR87, RNPEP, GLUD1, RTL8C, ESF1, GRTP1, TINCR, TMEM11, RPL34, PRKAR1B, COPS7A, RNF7, CHCHD5, MTUS1, LYRM9, PJA1, CDC42EP1, DDAH2, NCK1, SCRN2, ANXA4, CALD1, ATP1A1, MT-CO1, PRSS3, FGFBP1, MRPL4, PEBP1, FZD6, STN1, TCF21, NFE2L2, XTBD1, PRR7, PURA, PITHD1, PRDX5, CXADR, FABP5, DMKN, PKP3, SCAMP3, NDUFC1, MT4, HIBCH, PDLIM2, DHRS4L2, PKM, PCSK1N, PPDPF, DUSP7, BNIPL, TNS4, CRYAB, CNFN, KAT2A, DPH5, CIART, SPRY1, CBR3, DLL1, FCGRT, KRT10, TCEAL8, PMP22, ZNF189, MOXD1, CBR1, COMT, MORN2, MFN2, INTU, H6PD, CLDN7, CCER2, ME1, CDCA7L, PKP1, UQCRC1, TRIM29, GJB6, TKFC, ATP6V1F, PITX1, GPX4, KRTCAP3, DSP, ATP1B3, SULT2B1, RHOV, IGFBP3, SLC26A6, NLRP3, C19orf33, BBOX1, CD151, KLK11, NUPR1, FST, PHLDA2, PSMB5, TRIQK, JAG1, FHL1, CDKN1C, S100A16, CD47, ARHGEF35, SPSB3, CNIH4, NDUFB9, PSMG4, HBB, SPRR1A, PGRMC1, IGFBP5, NAE1, SERPINB2, TMPRSS11A, CCL21, SERPINB6, AKR1B10, ASPG, NTRK2, MRPL24, APP, ITM2B, NPW, RPL31, MAF, KLK13, CREG1, IGFBP7, LEAP2, KLF4, ALDH3A1, C1orf116, IMPDH2, CD9, SMAGP, NTPCR, NPM3, TRAP1, FAM25A, LGALS7, SPRR2E, CASTOR1, OSR2, PRELP, TSPO, CA12, ABRAXAS1, C12orf76, POLR2C, TUBG2, BEX2, LAPTM4A, LTA4H, FIBIN, SH3YL1, WNT16, INKA1, HTRA1, RHCG, CPA4, MRPS22, BDKRB1, VIT, ADM, THYN1, DDIT3, PDAP1, SAT2, TM4SF1, OXSM, CYP27A1, ECE2, ZFYVE21, CFAP298, STK25, SRD5A1, PEX13, EXOSC2, NUDT9, MRPS28, MAL2, TNFRSF1A, PSMG1, SEPTIN10, SKIC8, CSTA, ALDH2, ACOT13, LYPD3, PSME3, PDCD6, SVIL, RAB38, PYGO2, ENG, PPP1R37, TMEM63B, NME3, ORAI3, TRIP6, PI16, ECM2, RNF141, CTDSPL, TMED3, HSD17B13, TIMP3, ANXA1, TMBIM1, MMP23B, LGALS7B, GLO1, SFRP2, FBXO2, HIBADH, ANAPC10, IP6K2, HSD11B1L, IMP3, DNASE2, LGALS3, PRPF19, RPP21, GSTP1, GPR15LG, LETMD1, CNBP, NCKAP5L, ISL2, TRAPPC6A, PHLDB3, RIDA, HCFC1R1, FEZ1, TOMM7, NR2C2AP, NUDT7, BOLA1, SNX2, DCN, ASS1, VAMP3, CDC42EP4, GAS6, ATXN10, AKAP1, CHCHD6, NDRG2, SYNGR1, S100A8, VAMP8, CYBRD1, CLTB, SCPEP1, RBP7, CYGB, LAMB3, SLCO3A1, VEGFD, GMPR2, BTF3L4, TIMP2, ALDH7A1, BEX4, RAC1, MYL6B, MANBAL, TOM1L2, CYC1, CTSF, EGFR, SULT1E1, CRIM1, GRB7, SERTAD4, RDH14, KRT16, HES2, RPP25L, CKB, TSHZ2, PRODH, KDM5B, C1QTNF12, ZSCAN31, NPTN, RNF13, HYI, C1R, RAPGEFL1, BARX2, NQO1, MGST1, ARHGEF19, CAVIN3, MMP10, CAPN1, STON2, SLC39A4, C1orf21, PDHA1, SSPN, SPHK1, PBX1, CSTB, SLC35G2, SMPD2, ERBB2, OSCP1, TMEM134, FDXR, FXYD1, ELF3, OPHN1, LYPD2, DLK2, SPARCL1, PES1, FOXQ1, OVOL1, GSTM4, GATM, TDP2, NDRG4, PLXDC2, ZFPL1, CHADL, AKT1S1, WIPI2, RHBDL2, PRSS23, MRPL19, F12, SLC40A1, ALKBH7, MYC, NMNAT3, MRPL34, ADIRF, COX6A1, ALDOC, TYSND1, ARL4A, ZG16B, HSBP1L1, RHOB, RABL2B, BCAP31, DDR1, TNNT3, ALS2CL, FN1, SNX7, PDLIM1, PCCA, TMEM14C, LRRC8A, CPSF7, WNT4, MT1H, SDR16C5, LUM, NT5C, CRIP2, S100A14, PTGR1, WLS, MYL5, P4HA2, PAMR1, MAPK13, PCOLCE2, EGFL6, PPA2, EXOSC5, DMAC1, NDUFB5, RERG, CDS1, PTN, SGCE, TBC1D10A, NXN, ASPN, MYH14, POLR1H, F2RL1, PALMD, HSD17B8, EML3, TSEN34, BCAM, PPIC, SNX12, SUCLG1, RAB11A, LMNA, CCNB1IP1, HYAL2, MED19, SLC35F5, ANAPC16, DDB2, EXOSC4, SLC2A11, CLPTM1, GLOD4, MTFR1L, MRPL12, NECTIN4, RASIP1, PODN, P3H2, SPINT2, MT-CO3, CTSA, HOXA10, EXOSC7, OAT, KEAP1, PRNP, DNPH1, CRABP2, ENAH, ITGB4, SPINK7, FAM162A, GNPDA2, TMEM141, POSTN, SPARC, RPL12, SPRR3, BCS1L, CDCA7, NDUFA8, PEX11G, AVPI1, HSF4, IL20RB, CCS, MT-ND1, PPM1N, TP53AIP1, NDUFV1, ZC3H12A, PEX2, HBEGF, SOWAHC, MATN2, ECI2, PIN4, ANKRD37, SPINT1, MFSD2A, FSCN1, ENTREP3, TACSTD2, RNH1, RDH5, SDCCAG8, LCE3D, RPAIN, IGFBP6, DSTN, DAPL1, HOXD11, KRT14, GNAI3, RPL7, MTCH1, CRYZL1, FAM241B, GPN1, FOS, TEX264, MFAP5, SMPDL3A, ZNHIT3, ITGA6, RRP9, CD36, APCDD1, ARL2, THOC7, TPBG, CAPNS2, SERPINB13, TPPP3, BGN, MT-ND4, NDN, DDRGK1, HTRA3, GATD3, FASTK, PRXL2A, PHGDH, C14orf119, ATP5MC1, TSPAN4, RNASE4, ID4, IL1R2, KCNS3, DOK4, KRT6C, GLT8D2, ZNF511, INTS11, TMEM216, FAAH, LGALSL, GAL3ST4, SGCB, GTF2H5, SOD3, AHNAK, TSTD1, MYL9, CCDC8, MAGED2, PRDX6, LURAP1L, EMP1, PEX16, TLE2, LAMP1, PPP1R14C, APEH, VAT1, SLC16A5, CCND1, PRMT1, CDK4, CA2, WIF1, RBFOX2, MID1IP1, OLFML3, FKBP4, SOX12, ALDH4A1, CSTF3, PLRG1, METTL26, BCL11A, SPAG16, PTOV1, FXYD3, MT2A, EPCAM, GRHL3, ACTR10, MRNIP, RTCB, TRIM47, MAL, TIMMDC1, SETD6, LPAR6, ATG4D, FBLN1, CUEDC1, CCN5, NACA, ANKRD29, MYCL, REEP6, DHRS3, STAP2, SDCBP2, CCDC80, PLTP, SYPL1, PLSCR4, HDAC11, DNAJB2, WDR6, C1D, PACSIN3, TXN, ARMC10, NIPSNAP3A, NFIC, UNG, IRX4, GPX3, DNAJC30, MT1X, PTGDS, TSKU, MACROD1, TNFRSF19, LAMTOR3, MAST4, SLC2A1, GRINA, CADM3, MINK1, COL21A1, CA11, ADGRV1, RIN1, LAMP2, SERPINI1, NDUFA10, RAE1, NMU, L3HYPDH, TENT5B, KIAA1191, HADHB, NINJ1, C2orf76, EGFL7, LAD1, KCTD1, NUBP2, CDH13, PRICKLE3, GSTO2, CHMP5, AKR1C1, KLHDC8B, MITD1, LOXL1, BTF3, TRMT61B, ESS2, MT-CYB, MRPS26, CFAP20, COL17A1, TPD52L1, HMOX2, COL7A1, ZBED2, ANAPC13, ABTB1, NECTIN1, CCN2, PPIE, CCL8, MAOA, EDN1, BTG2, THOC3, APRT, PTPN13, LYPLAL1, C17orf58, DMAP1, DYNLL1, S1PR5, CSRP2, C20orf96, SOD1, SPIN2B, SSBP2, RCN2, SEMA6D, SDC1, KCNK7, MECR, INPP1, PIR, PRRG4, AR, CTSL, HDDC2, HOOK2, RAMP2, KLC3, PTPRF, PIGH, TOB1, OGN, ETV3, HBA2, ABHD14A, NHSL3, PACRGL, PTHLH, NDUFAF6, GCC1, IFT57, DYNLT2B, EPHB6, CISD1, ACVR2A, GAS2L1, PRDX1, MPST, RNF167, ATF1, RAB27B, RGS14, LGALS3BP, HNMT, MEAF6, POLI, AIMP2, FIS1, KRT1, NQO2, RAB13, TRIM7, GEM, TSG101, TP73, SLC39A1, TMEM79, SNAPC2, TMEM43, COMTD1, FBXL15, RBP1, MMP2, IGFBP2, EHD2, HSPG2, DSG1, SMDT1, VMA22, KLK12, VSNL1, EDN3, EPHX1, EBPL, MCOLN3, DHRS4, FAM50B, CLDN4, BTD, KRT15, NPDC1, ALKBH2, PERP, MALL, LDLRAP1, ESD, KRTDAP, FZD10, DYRK4, RAB34, CAV1, SLIT3, TP63, ARL4D, MGP, SRI, HOXA7, FEM1C, DSC3, TAMM41, THBS3, DHRS1, KRT31, PLS3, NCCRP1, ING4, IRF6, ARMCX1, ZFP64, ELP2, UBR4, RNF207, ID1, SSBP3, SERPING1, MPHOSPH8, DTWD1, ESRP1, KLHL7, TACC2, EIF3E, RGMB, RHOC, NDST1, PER1, WDR83OS, EFNA1, SERPINB5, CAVIN1, RHOD, GCAT, COA3, TCEAL7, HEBP1, NECAP1, CRNN, MRPS2, SOX4, CHMP4C, ZFP36, MT-ND5, CFAP68, NOL3, GCSH, NDFIP1, FHL3, ADRB2, GLT8D1, BMP7, KCTD6, MUC21, IMPACT, IMPA2, ACSF2, KRT8, ZNG1A, AKR1C2, GNG11, FLNB, HOXA9, PLEKHA1, SFN, GPNMB, C6orf132, PLLP, COL1A2, EXOC3, CTTN, TREX1, WDR74, MATCAP1, MT-CO2, GIPC1, PLAC9, METAP1, ANXA3, TMEM14A, FBLN5, NDUFS2, ELMO3, SELENOP, DSC2, MFAP2, COMP, C1orf35, SPTSSB, CHMP3, LHFPL6, PI15, HES4, ELN, AIMP1, EEF1AKMT1, TMX2, RCAN2, ZSCAN18, CCL20, KXD1, RNF39, TIMP1, GLTP, EFEMP1, AQP3, PLAU, PGF, CIRSR, ETFRF1, RIPK4, GJB3, PTK7, NCKAP1, ADAM15, KAT5, RPE, CLNS1A, SGPL1, SGPP1, NOP53, ATF3, MMAB, SPTSSA, MXRA5, ECRG4, ACADS, COL16A1, TAX1BP3, PLP2, SPRR1B, PPP1R13L, RNF185, MTLN, GGPS1, PDHB, DUSP1, PLD3, PHYHIP, ALDH3A2, CRYL1, C15orf61, SBSN, MT-ND2, EIF6, KRT5, MRFAP1, RAB11B, XRCC3, MT1G, MRPL46, RIN2, DUS3L, SPINK6, MT-ATP6, S100A13, KNOP1, SNX21, GLUL, MAFB, SMIM5, BOC, NUPR2, DYNC2LI1, H1-0, HBA1, DBI, POLR1D, PKP2, TSNAX, CCL26, ST6GALNAC2, HMGN5, ADAMTSL5, SLC3A2, CNPY4, CD34, SCARA5, EMC4, TIMM13, GJA1, CRTAP, DEGS1, SLURP1, F10, OAS1, MYOF, CTSK, TNC, GET3, FAM43A, CALML5, CYFIP1, ACP2, SERTAD3, DPH2, ZNF771, HES1, TMEM52, RXRB, PIH1D1, MAP2K5, UBXN6, AOPEP, C7, DPYSL3, ZBTB7B, CDIN1, PGAP4, ECHS1, DPT, CLIC3, MGST2, SDC4, ZNF385A, RAMAC, SLC44A1, AAMDC, EIPR1, TCEAL9, TCEA3, LRRC1, RAB18, COXFA4L2, MTMR11, ADH7, SCOC, ZDHHC4, NRDE2, TECR, MSRB2, CYP4F12, ECHDC3, APLP2, MAP1B, JUP, MACROH2A2, LY6G6C, ARG2, S100A10, OPLAH, PDE1A, CALML3, DEFB1, SMYD5, IFI27L2, UQCC5, HOXA11, NDFIP2, CFH, VANGL2, TMEM98, OSBPL5, AHNAK2, ABI3BP, BCL2L10, GSTM5, PKP4, MZF1, MFGE8, HARS1, GPC1, SDHD, THNSL2, NUDT8, NPRL3, IER3, PFKM, POLDIP3, EPB41L5, AP1S1, POLL, PLCXD2, FBXO17, GSTO1, AP1M2, CKMT1B, C16orf86, MCCC1, TULP3, RAMP1, TNFSF10, MFAP4, CRB3, HMG20B, RGS12, PEF1, HSPB1, ZNF503, PCNP, PLCD3, NOC4L, CDIP1, ACTA2, C8orf33, PTGFRN, HOXB13, ARL16, GPX2, ZNF83, HSPB8, MRGPRF, CLU, BLVRB, PPP1R16A, DCAKD, SMIM7, NPEPL1, PIP5K1A, TMEM45A, SPON2, CNN3, CTSH, EAPP, RTL8B, MT1E, GJB2, S100A2, HOPX, SELENOW, CTNNBIP1, ID3, BAG1, ABHD14B, TGFBI, VPS25, DKK3, FAIM, HSPB2, LMF2, UCHL1, EEF1G, POR, ADH5, POLR2F, MRPS18A, CXCL12, JUNB, AKR1C3, LY6D, UBE2E2, ATP6V1H, FAS, SDC2, DNAJC19, MIMS2, COX5B, C1QTNF7, CXCL14, FBLN2, DSG3, RFX2, CHMP2A, ANGPTL2, SOX7, ARL1, RGS5, SMIM26, TRMT5, MID1, ARHGEF12, COQ3, TNXB, CFAP144, RPL36A, COMMD3, DEXI, CAV2, SSH3, CKMT1A, ACTG2, SPINK2, PGAP2, EMP2, MT-ND3, RIC3, CERS4, MMP28, SCP2, SYTL1, EFNB1, PTPRS, AEBP1, TRMT11, ISLR, ATRAID, SEMA3C, KRT13, KLK10, HR, SFRP1, SGK1, DUS4L, PHLDA3, WNT10A, BLCAP, MT1M, TUBB2A, IVL, C5orf15, CROT, MDH2, EPHX2, NHP2, IFIT1, KYAT3, GSTA4, HTATIP2, NAPRT, ANXA2, KRT18, RNASE1, CD276, RTL8A, SACK1C, EXT2, EIF4A2, PSMD5, KIF9, LACTB2, RNF187, FXYD6, CCN1, TSC22D1, LTBP4, CFD, GSN, SOX15, IGSF9, KLF5, GCLC, ZBTB45, STAR, CPE, FAM174A, KRT19, PDLIM4, KRT6A, PNKD, TPRG1, MPZL2, MGST3, LDAF1, COL18A1, RTP4, IL1B, DEPTOR, RAB25, FAM107A
